Source: Rummagene, which extracts columns of genes from supplementary tables. Genes are given as human symbols even where the study used another organism, and not in the table's order.

Genes (9): IFNGR1, IL12B, IFNGR2, CYBB, ISG15, STAT1, IRF8, IL12RB1, IKBKG
Column: v1.xml-Table_1-Gene

Paper: PMC4357480
